Paper: PMC8329524
Source: Rummagene, which extracts columns of genes from supplementary tables. Genes are given as human symbols even where the study used another organism, and not in the table's order.

Column: Data_Sheet_1.docx-0-UP-regulation
Caption: The most significant modules from the PPI network in the up and down regulation DEGs  Click here for additional data file
Genes (28): HBG2 IL2RB ADAM8 FOSB HBEGF ARL17A BTG2 HBB SIK1 ITK HBG1 CCR7 KIFC2 IL1B HES3 PTGS2 G0S2 HBA2 UCP2 CXCL8 IL6 PADI4 ZC3H12A SOCS3 ANGPTL6 SLC2A3 GBP5 FCN1

Column: Data_Sheet_1.docx-0-Down-regulation
Caption: The most significant modules from the PPI network in the up and down regulation DEGs  Click here for additional data file
Genes (85): RPL21 SERPINA3 COX17 S100A4 TRPC1 COX7C LSM3 XPA MSTN C5orf46 PALLD MRAP2 RBIS PA2G4 BRCC3 RPL24 ITGA10 DUSP3 RPLP0 MT1M CSNK2A2 ADH1A RBM23 NFIA PPP1R3C CAP2 ITGB1BP1 ZNF462 CLN5 GFOD1 CXXC5 FKBP5 TMEM181 TMEM14A GMDS RPL26 PCMT1 NR2F6 SCRG1 COX5B PGRMC1 KLF9 SMU1 HES6 FOXO1 LIMCH1 RPL39 CTSZ MPC2 HIGD1A DACT3 CBX6 TMED4 NDUFS3 RPS17 ZNF575 JAG1 TIMP4 WDR82 RPL7A NPTX2 FHOD1 MAGOHB SMYD4 MCAM MAOA SUN2 PPP1R12C RBPMS2 MT1X CDK19 RCAN2 PRUNE2 GGNBP2 RPL35A RPL10A SBSPON CARM1 LSM2 NECAB3 TSEN15 BBX SYNC DIMT1 CD63
